Source: Rummagene, which extracts columns of genes from supplementary tables. Genes are given as human symbols even where the study used another organism, and not in the table's order.

Genes (1519): EIF3G, SCFD1, POLR2A, RBM8A, SHTN1, PSME1, DDX39B, PURB, ANP32E, CP, RTRAF, MCM4, ABCF1, TIAL1, RBMX, RBBP7, RCL1, EIF3H, UTRN, PGM2, HSD17B10, DRG1, RACK1, DDX6, KRR1, LYAR, PSMA6, ARL6IP1, CSE1L, POR, EIF2S2, NUP54, EXOSC4, EPS15L1, CHP1, GNB2, CCT5, LSM4, TUBB2A, PSMB7, TOP1, UTP20, SLC25A12, PPP2R5D, RPS27L, GRWD1, ARCN1, TUBB6, LUC7L2, DARS1, NSMCE2, DDX1, RPL38, DDB1, UCHL5, SMARCC1, PSMD1, TNPO2, TXNDC12, AGFG1, BUB3, RBM15, ACSL5, CBX5, ALYREF, RPL22, GPD2, RPL13, GATAD2B, VDAC2, RSF1, LAMP1, CFL2, CALD1, CYB5A, SNRPD2, CCNA2, AP2A1, SETD3, AFDN, YWHAB, PDLIM2, DCTN1, ATP5MK, HYPK, SNRPC, UBA6, SRSF9, NAT10, RPLP2, LMNB1, CUL1, SEC63, OXSR1, PCBP1, EIF4H, LAMA5, SLC25A13, PRKAA1, FUBP3, ITGB1, CSTF3, COPB1, GAPDH, RPS20, P4HB, FERMT2, BRD4, CARS1, EIF3L, GTF2F1, MRPL12, MYEF2, DHX9, MAP1B, CCT4, OTUB1, RCN2, SRPRA, SMNDC1, TOP2A, TGM2, MBNL2, PPP1CB, ANXA1, ATP5F1C, SUZ12, AHCY, ZMPSTE24, PMPCB, SERPINB7, PDIA4, PAF1, IDH2, DDX24, BZW2, PSMB3, PSME2, BCLAF1, COPS6, AP1G1, RPS3, RPS3A, CTNNB1, PDLIM7, CORO1B, DNAJB1, PSMD11, ARF3, RPL8, SLC25A3, DRAP1, PPIH, PPP4R3A, FAM107B, ANXA6, RBM12, ILK, PIN1, RPS25, LASP1, ETFA, PFN1, ESYT2, FHL2, PNN, DDX23, INTS6, SERBP1, NAA10, TRMT2A, ADH5, CAPZA2, LMNA, ITPA, NAE1, CBFB, ACLY, MTA1, EIF3F, UCHL3, PPP2R1B, UBE2M, UBE2K, MTA2, FKBP2, RAB2A, SARNP, EIF3D, PPIA, COPS3, ATIC, RPL24, EXOSC3, HSPA6, BRIX1, PNPT1, FAU, GNAI2, VASP, RCC2, CYB5R3, PRXL2A, EIF4B, G6PD, PRMT5, ITGB4, PSMB5, ATP5PO, ANP32A, NFU1, RPS19, ZC3H15, COPA, UBTF, VAMP3, KPNB1, ATP6V1B2, RPL10, HDAC2, SDHA, RAP1GDS1, LONP1, CPSF2, DNAJC2, CACYBP, CNP, DNAJC8, RPS12, PRDX5, NAMPT, RAD23B, CSRP1, SNRPD3, GLIPR2, CDK11B, FUS, LAMTOR1, CPNE1, PGLS, PSMA5, SNU13, ATP2A2, SMCHD1, POLR2B, CDC5L, EIF1, WARS1, HNRNPU, EIF4G2, RAB6A, DAZAP1, CTNNA1, AGRN, DDX46, GAK, PTPA, RPL5, HADH, RAB31, ACADS, RPL37A, YWHAQ, SNRNP200, HNRNPH3, TMEM263, PDHX, RPL35, NDUFS3, OPA1, DDX47, MAK16, CTPS1, GFPT1, VAPA, SIN3A, RPL34, VCP, CCT8, PDIA3, MSH6, RAB1B, SNRNP70, NDUFS1, RANBP2, RTN3, AQR, PLXNB2, CYFIP1, UBA1, UGGT1, CAPZB, HDAC1, RPL17, DNM1L, PSMD3, RAB14, GTF2I, RPN1, RPLP0, KARS1, CSNK2A1, ARPC5L, EEF1D, NAPA, MRTO4, MTX2, RPL18A, UBA52, MAT2A, HSPD1, ANXA5, PSMC3, INTS4, PDLIM5, RNPS1, PLOD3, VWA5A, MMP14, RPL35A, SNX9, HNRNPL, KIF15, GEMIN5, IDH3B, HMOX2, LRP1, AKR1A1, SRSF1, YTHDF3, GET3, CCT2, G3BP1, PARP1, GAR1, RPS4X, RPS9, ITPR3, SYNCRIP, HSPE1, CPOX, SNX6, PPP2R1A, CAPG, SF3A1, PREP, BOP1, LCP1, USP15, ELOC, ADNP, NEDD4, DUT, PSMB1, CLIP1, TJP1, ATP6V1G1, MACF1, GNB1, NUDCD2, FAM3C, SMC3, PCMT1, RPL27, TAGLN2, PLRG1, DDX39A, OGDH, PHGDH, YWHAG, UBE2N, RAP1A, LARP1, FXR1, SNX3, CAPZA1, NOP58, SRRM2, NSF, WDR12, RNF20, IPO9, CHAMP1, VPS26A, SOD2, HAT1, NONO, NAP1L1, ACAT2, RPS16, COX6A1, U2AF1, TUBA1A, HSPA4L, NCBP1, ALDH18A1, PFDN2, MANF, ATP6V1E1, GLYR1, ATAD3A, CYRIB, ANLN, RPS15, RDX, TRIM28, SNRPB2, DLST, MDH1, DYNLT1, CAMK2D, SART1, CKAP5, TIMM9, MCFD2, PUS1, SUCLG1, DEK, PPP6R3, EXOSC8, USP5, AMPD2, PSMA7, GLRX3, CBX3, RRBP1, METAP1, RPRD2, MYO1C, TMOD3, MTREX, DNAJC5, CCAR2, PSAT1, HADHA, ALDH2, NHERF1, PPME1, ETFB, PLCB3, STOML2, ACO2, TMPO, QRICH1, RRP7A, RPL28, PDS5A, IPO4, PA2G4, EIF4A3, ALDOA, ILF2, DLD, RPS7, STRAP, SRRM1, SNRNP40, MCM6, ZNF207, CAT, TCERG1, SUGT1, UBXN7, HUWE1, MCM7, TPT1, POLR2D, USP39, PPIG, PRRC2C, EDC4, ACIN1, GALK1, HNRNPD, RPL13A, EHD4, PRDX1, NSUN2, UTP14A, SEC23B, CDC40, HGS, PRPF6, RBM42, ETHE1, PITPNA, PDCD6, RBBP4, HSPA5, TWF1, EIF2S1, CUL3, TNPO1, GNAS, BRD2, GANAB, BTF3, ACTR1B, PEBP1, CRIP1, PSMC5, HMGA1, S100A6, ATL3, MYL12B, EEF1A1, DSP, USP7, KIF23, PABPN1, TRNT1, CLIC4, NUP37, DDX42, SNX2, NNT, CAND1, NSFL1C, BCAS2, GIGYF2, IMMT, TCEA1, CELF2, PABPC1, SNW1, NDUFV2, SSB, RBM14, NACA, JUP, TOMM40, EIF3A, UBA3, RO60, RCC1, UQCRC2, MOV10, HADHB, DAP, SORBS1, HSPA9, KLC1, PRMT1, LRPPRC, SON, PALLD, RNPEP, MPHOSPH10, PDCD6IP, MYOF, MSH2, MTAP, CTBP1, CARHSP1, VPS29, EXOSC9, COPS5, SMARCE1, H1-4, PTBP2, RPL12, AK2, ARHGAP17, DDX21, TLN1, ACAA2, USO1, VAMP8, CTSD, TUBB4B, MAP3K20, TMED5, BAG6, STRN, C10orf67, UBE2C, PLA2G4A, H3C1, BZW1, AARS1, PPP2CA, UBE2I, FBLL1, TFIP11, AIMP2, HTRA1, MYH9, PSME3IP1, VPS35, SEH1L, RGPD1, RPS27, PTPN11, POLD2, GCN1, IARS1, XRN2, STT3A, HMGB1, DNAJC10, HECTD1, RPL18, SNX5, PLEC, PSPC1, AP1B1, SART3, TAX1BP3, RBM27, RHEB, CLTC, MAGOH, HNRNPH1, PGM1, CTSB, PSMC6, PPP1R8, CTNND1, DRG2, MVP, NDRG1, EIF3I, HEATR1, WDR5, SUMO2, NOMO2, SRC, GNG5, RARS1, MRPL43, PSME3, SGPL1, RPL39, ACTB, PTRH2, ENO3, AKAP9, SCAMP1, MAP2, ATP5PD, EEF1B2, LETM1, CTNNBL1, RBM26, RPL6, SMAD3, OAT, LUC7L3, CRKL, EHD1, ARL8A, RBM39, UBAP2L, TMED10, GLO1, RPS13, PPM1G, LSM2, ITGA6, FAR1, PARN, TUBB8, SFN, H1-5, AKR1B1, TARDBP, DDX18, HNRNPC, NDUFV1, GOLPH3, SMU1, TPR, ANXA4, NFIC, SF3B2, RFC3, GDI2, APEX1, DDX3X, ZCCHC8, THOP1, MAP4, LAMC1, CSNK1A1, DDX17, LIG1, EIF3M, WDR3, RHOA, SHROOM4, PYCR2, UBAP2, FDPS, CPD, SNRPA1, ARL8B, POLDIP3, RBM10, CAD, WDR74, PUF60, UBR4, YWHAE, EIF4E, SF3B4, PRDX4, PABPC4, CISD2, FEN1, HNRNPA3, RPN2, DKC1, CASP3, PRPSAP2, CCAR1, SEC62, STMN1, TUBG1, DIS3, EIF5, RPS2, SKP1, RPS29, RPS26, ACSL3, SGTA, MFAP1, ACOT7, EIF4A2, PGK1, RBPJ, EIF2S3, NUP35, SRSF10, TBL1XR1, PRDX3, RTCB, NOP56, MOB1B, PSMA3, ETF1, YTHDF2, NUP205, ACACA, EPHA2, SAP18, WDR82, ANP32B, AHCYL1, ERP29, EWSR1, LRRC59, ANKRD17, SPTAN1, DOCK7, TARS1, ATP1B1, MPRIP, AIMP1, YWHAZ, PAICS, PSMD4, ITGA3, PGAM1, SRI, FKBP1A, SFPQ, GART, EFTUD2, PSMB2, SRP54, UBQLN1, RAVER1, HYOU1, ATP6V1A, RSU1, KPNA2, RAI14, VAT1, COG4, PTGES3, PPP3CA, ELAVL1, EIF3K, DHRS1, HK1, CS, HSPA4, TJP2, SRP72, RAP2B, LDHA, TXNRD1, PDS5B, PHF6, CHORDC1, RALA, YME1L1, NAA50, NFS1, ZFR, PTBP1, PHB1, NARS1, RPL19, GMPS, ACSL4, RPS6, DLG1, PCK2, MTHFD1L, TFRC, ASPH, TMEM214, SUB1, PLS3, S100A4, AP2M1, IDH3G, ATAD1, NT5C2, CSTF2, SF3A3, ARHGEF1, CENPV, SND1, FKBP11, DNAJC7, PLAA, MAPK1, IPO7, PFDN6, HSPH1, SEC11A, QKI, PRPF40A, CNBP, PSMB4, CDK6, MACROH2A1, RTN4, RPS24, NUCB1, TXNDC5, UBE2L3, NPEPPS, VARS1, NDC1, CUL2, IDH1, MTPN, CBX1, SLC25A4, SMC4, HNRNPAB, AP1M1, RPL23, PSMD6, BAIAP2, FASN, YES1, VDAC3, EMC1, HNRNPR, NFKB2, FH, PPID, RRAS2, RPL7A, CYCS, BAG2, ATAD2, PRPF31, RPL36, RPL23A, NUP98, SLC25A11, PKN2, GLRX5, GSPT1, BAX, PPP4R2, PRPF4, ANXA7, EPRS1, PACSIN2, RANBP1, PITPNB, CTTN, RPS5, RAB7A, SEC61A1, MTDH, NUDT21, NME2, SUPT16H, TRIOBP, SUMO1, MTHFD1, BMS1, PSMC2, ARPC5, EBNA1BP2, CTBP2, RPL3, DDAH1, RUVBL2, DCPS, PARK7, SERPINH1, CAB39, CPSF1, TUBA4A, ME2, TOP2B, PDIA6, FUBP1, RAP1B, ECPAS, NMT1, PRDX2, TM9SF3, TPD52L2, MAPRE1, WDR43, PFKP, PLK1, SEC24C, COPS4, PITRM1, MCU, CPSF6, ANXA2, STXBP1, GFM2, PPA1, KRT8, GTF2F2, PLOD1, NIPSNAP1, NOP10, H4C1, HNRNPDL, SSRP1, DNM2, NIP7, ACTL6A, MAP2K1, NDUFAB1, PAK2, BUD31, EFHD2, RPL4, TUBA1B, CYC1, YBX1, PMPCA, MATR3, SRSF11, EDF1, SHMT1, COX6B1, TUFM, NEDD8, RAB11B, VRK1, UFD1, RNF126, ZC3H14, CUL4B, PRKCSH, CCT3, TPI1, RIGI, PCNA, UQCRC1, RAB8A, MPC2, USP14, TRA2B, EIF4G1, SMARCA5, COLGALT1, ARF5, EIF3E, CAPRIN1, RAB1A, U2AF2, MYH10, OXCT1, S100A10, NUP155, RFC4, MRPS9, SEC31A, AHNAK, ZNF326, RPS14, MESD, SMARCD1, CAVIN1, EMC3, HP1BP3, SF3B1, CHTOP, ANXA11, RAD21, PRRC2A, RPS11, CLPX, ACO1, EZR, SUCLG2, CNOT3, ARHGDIA, PCBP2, TES, CRK, U2SURP, NME1, ABCF2, GLS, EIF3B, EPS8, PSMC4, CNPY2, CHERP, EIF3C, PCNP, CNNM4, RRM1, RPRD1B, PSMD2, CELF1, UGDH, STUB1, FLNA, SRRT, CDC42, SRSF2, RBM22, C11orf68, HEXIM1, SCYL2, EED, P4HA1, ADSS2, RAB10, UPF1, HDLBP, PKP2, ARF4, HNRNPM, PRPF3, SUPT6H, SMC2, PFDN5, SEC23IP, ESF1, ACP1, FLII, CLTB, PPP4C, IK, DYNC1H1, H2AZ2, CKAP4, CMPK1, H1-0, HNRNPA1, MARCKSL1, RPS28, EIF4A1, PSIP1, SRPRB, COPG1, KHDRBS1, S100A11, ANXA3, EIF6, CPNE3, ILF3, LAP3, PKM, AGO2, SNX18, PAPSS1, AK3, TPP2, AKR1B15, FARSB, PSMA2, ARPC4, CEP170, P4HA2, PARVA, RPS8, DYNC1LI1, NAP1L4, CLTA, BLMH, STK24, CHMP4B, SSR1, PLOD2, ATP2B1, CHCHD3, CGNL1, HINT1, EIF5A, CDC73, POLR2G, TMED9, DDX19A, PUM3, LRRFIP2, PSMD12, CXADR, BYSL, SET, MDH2, RAE1, NFAT5, CNN3, PSMD7, RPA1, DNMT1, PPIB, HSP90AA1, RAC1, COX5A, NAA15, CTR9, SYMPK, FAM120A, NCKAP1, CTCF, CPSF3, RRAGC, KHSRP, RAB21, ABI1, EMC7, FLNC, PPP1R12A, SF3A2, SRSF7, DDX5, DPYSL2, NUTF2, YLPM1, TOMM70, OSTF1, PDHB, COPS7A, PYCR1, MCM2, TUBB3, SLC25A24, CANX, RPL14, PSMD9, HPCAL1, POLR2E, RFC5, ACTR2, ACTN4, SPTBN1, RFC2, NIBAN2, SLC25A1, RAB11FIP1, SMOX, IGF2BP2, ACTR3, PPP2R2A, HSPA8, ALDOC, ARF6, COL4A6, PRDX6, ENO1, KPNA3, GNG2, AIFM1, LTBP3, EXOSC7, MYL6, PUM2, RPS27A, CDV3, OGT, NPTN, PRPS1, PRKAR1A, TCP1, SAFB, CDK1, NANS, PSMD14, SRSF6, EIF5B, KPNA4, IDE, FIS1, PHF5A, GIPC1, SDCBP, RPL31, CLIC1, LEO1, SAE1, MYO1B, GSR, HSP90AB1, LGALS3, STX12, ATP5F1A, AIP, CSNK2A2, SNX1, ERLIN2, ZFP36L2, MCM3, WDR70, EMC2, PRPF8, SCAMP3, NUP153, SPTLC2, FARP1, ADK, ERP44, TIMM10, CNOT1, UBR5, TKT, GTPBP1, VIM, TRIM33, SUPT5H, PDAP1, DDX27, NT5E, NUDC, SNRPB, ESYT1, NUP62, GRPEL1, ETFDH, STAT1, CLASP2, ARPC2, CDK9, RNF2, DNAJA1, HLA-B, AFG3L2, PICALM, CCT7, MEMO1, SPCS2, IDH3A, NUMA1, LARS1, MTCH2, SF3B3, RAB35, AP2A2, MIX23, IQGAP1, PPIL1, APIP, PRPF19, SLC2A1, ST13, FIP1L1, RAB18, PSMD13, SAMM50, INIP, G3BP2, HNRNPUL2, LIMA1, TUBB, PQBP1, PGD, SF3B6, TM9SF2, MYBBP1A, RUVBL1, FSCN1, DCTN2, RPL15, PTGFRN, PAFAH1B1, NPM1, DLAT, TALDO1, FKBP3, RPL30, TPD52, PRP4K, TMED7, RCN1, ALCAM, HNRNPK, UBA2, SEC23A, HARS1, PFKL, PTBP3, HNRNPF, CCT6A, EPB41L2, CAMK2G, EEF1G, YARS1, KTN1, BCAP31, INTS3, SNRPD1, HSPG2, TRAP1, CCDC47, NUP93, KDM1A, GLUD1, PXN, FLNB, PPP1CA, NPLOC4, SRSF5, LPP, PSMD8, HK2, EIF3J, GSN, LMAN2, COPS2, NDUFA5, NASP, PSMA1, SHMT2, VDAC1, AGPS, RPL26, CFL1, SRM, SNTB2, ELOB, XPO1, RPSA, IMPDH2, HNRNPA2B1, RPL36A, EIF1AX, ARID1A, HMGB2, GLG1, GRB2, NUCLEOLIN, YWHAH, COPB2, LTA4H, SDHB, RBM17, ZNF638, RPL10A, EIF2A, RPL27A, CHD4, NOP2, CLASP1, OLA1, DSTN, SEC22B, HNRNPA0, IRF2BPL, CLINT1, SERPINB6, PTPN23, CALR, SNRPE, ERH, PSMC1, DHX30, FLOT2, MT1E, SAR1B, MRPL47, WDR1, CAPN2, SEC13, RPL7, FAM91A1, CDC23, QDPR, CORO1C, TPM4, FKBP4, RAN, PSMB6, RPS10, RPL11, SKIC8, GOT2, BNIP3L, SF3B5, DYNLL2, FN1, VAPB, GOT1, PGRMC1, THRAP3, HNRNPLL, CDC37, ARL1, CD44, ARHGEF2, FBL, CDH1, PSMA4, SAMHD1, EEF2, DYNLL1, ATXN2L, VCL, DNAJA2, DNAJB11, PURA, DYNC1I2, ACADL, SLC25A5, AP1S1, IMP3, TOMM22, LGALS1, CALU, CNN2, SMARCC2, RPL9, GPC1, MCM5, SMC1A, IPO5, XPNPEP1, ARPC1B, TUBA1C, SF1, RTF1, RPL32, RPL21, SLC12A2, GYS1, SRP68, ABCE1, RBM25, AHSA1, RPS23, RHOG, CSNK2B, SMARCA4, CLPP, BRD3, SAR1A, DNAJB4, USP10, CSDE1, KIF5B, PHB2, TNPO3, RPS15A, HNRNPH2, AAAS, API5, TIMM8A, TIMM13, PLEKHH3, BAZ1A, TPM1, RANGAP1, GCAT, CAPN1, DHX15, AP2B1, ACTN1, SNRPA, ATP5F1B, LAMB1, ATP1A1, RPS18, NFYA, CAP1, DDOST, HSP90B1, HCFC1, SNRPG, NUP160, NUP85, HNRNPUL1, SCP2, MSN, TXNL1, ATP6V0D1, NUFIP2, UMPS, ERO1A, RPS17, HDGF, TSN, ENO2, PDHA1, STIP1, SACM1L, TECR, PAFAH1B2, DBN1, STK3
Column: 41467_2025_57767_MOESM13_ESM.xlsx-Supplementary_Figure_5d-Supplementary_Figure_5d_Dimethyl_labeling_ratios_and_q-values

Paper: PMC11910615 (part 4 of 4)
